Paper: PMC12217490
Gene lists read by software from the paper's tables and supplementary files (Rummagene). Names were converted to human gene symbols, whatever the organism studied; row order is not kept.

Column: 41598_2025_5308_MOESM2_ESM.docx-0-Abbreviations
Genes (9): MCL1 STAT3 IKBKB CASP1 CASP3 STAT5B STAT1 TNFRSF10A CTSD
